Gene lists read by software from the paper's tables and supplementary files (Rummagene). Names were converted to human gene symbols, whatever the organism studied; row order is not kept.

Genes (11): CAT GCLC GCLM GPX2 HMOX1 IL10 IL6 NQO1 SOD1 SOD2 TJP1
Column: mmc1.docx-0-Genes

Paper: PMC11617309
